Gene lists read by software from the paper's tables and supplementary files (Rummagene). Names were converted to human gene symbols, whatever the organism studied; row order is not kept.

Genes (20): NEUROD2, S100A7A, PI3, LCE3A, CIMIP2B, SERPINB3, MT4, KRT77, SERPINB4, SPINK1, DEFB4A, IL36A, SPRR2G, WIF1, ZBTB16, BTC, S100A12, S100A9, CYP2W1, CACNA1H
Column: mmr-19-05-3421.nxml--A_Upregulated_mRNAs
Caption: mRNAs were downregulated (Fig. 2). The top 10 upregulated and downregulated mRNAs were indicated (**Table III**)  Top 10 differentially expressed mRNAs in psoriasis tissues compared with normal controlmRNADEFB4ASERPINB4S100A7AS100A12PI3SERPINB3SPRR2GS100A9LCE3AIL36AB, Downregulated mRNAsWIF1MT4BTCCACNA1HCYP2W1KRT77FAM166BNEUROD2SPINK1ZBTB16

Paper: PMC6471922
